Source: Rummagene, which extracts columns of genes from supplementary tables. Genes are given as human symbols even where the study used another organism, and not in the table's order.

Genes (10): BANF1 CAPNS1 DUT MYBBP1A PSME3 RAB10 RBMXL1 S100A6 SUPT16H TRIM25
Column: JNC-169-0.nxml-TABLE_2-Gene_names

Genes (15): ASNS BLOC1S5 CAPNS1 CCAR2 CDC42 ENO2 FARSA GNPNAT1 HEXA LAP3 PDCD11 PSME3 S100A6 TRA2B TRIM25
Column: JNC-169-0-s001.pdf-2-GENE

Genes (38): AKR1B1 AKR1C3 ALDH9A1 BANF1 CAPRIN1 CD44 DDX39B DIS3 DNAJC7 ERP29 H2AZ1 H2BC26 H3-3A H4C1 HEXB HNRNPR HPCAL1 MAGOHB MDP1 NAA15 NUDT21 PGK2 PLIN3 PRPF19 RBMXL1 RPL31 RPS28 S100A4 SLC16A3 SLC1A5 SMS SNRPD2 TIMM13 TIMM44 TMCO1 TNPO1 UBAP2L WARS1
Column: JNC-169-0-s001.pdf-3-EIF5

Genes (38): ALDH7A1 ASS1 CPS1 DDTL DDX39A DHX15 DHX9 DSTN DUT EIF4H EIF5A GRHPR GTPBP4 H1-10 H3-7 HNRNPC IPO4 KYNU MTDH MTHFD1 NIBAN2 PDIA6 PRPS1 RAB10 RPL10 RPL14 RPL23A RPLP2 SEC22B SETSIP SNRPD3 SRSF10 SSRP1 SYNCRIP TGM2 UBB UHRF1 YWHAE
Column: JNC-169-0-s001.pdf-4-PRKDC

Genes (38): BOLA2B CAD CBR1 COPG2 CSE1L DDX3X DEK DNAJB11 EIF2S3 EIF3B EIF3G EZR GOLGA2 HNRNPK HNRNPM HPRT1 LDHA LGALS1 MCM7 MRPL12 NAXE NT5DC1 NUCLEOLIN P4HB PCBP2 PGK1 PHGDH PICALM PRDX1 PRMT1 RPS15 RPS25 S100A11 SNRPN SRSF3 TM9SF2 TXN XRCC5
Column: JNC-169-0-s001.pdf-5-SMAD2

Genes (41): ACLY ACTG1 AK2 ANP32B AP1B1 APOC1 BAG2 C1QBP CALR COPB1 CSTB ECI1 EIF3D EIF3F FASN FUBP1 H2BC12 HNRNPU KPNB1 MCM4 MCM5 MCM6 MIF OTUB1 PABPC1 PABPN1 PLS3 PPIA PRDX3 RAN RNPEP RPL12 RPL13A RPLP0 RPN2 RPS10 RPS24 SNRPE SUMO3 SUPT16H TPM3
Column: JNC-169-0-s001.pdf-6-RPS12

Genes (45): ACTN4 ANXA2 ANXA3 ANXA5 APOC4 ARCN1 ARF3 BLVRB CCT2 CCT8 CFL1 CKB CST3 DDX1 DDX5 EIF4A1 EIF4G1 ENO1 FKBP3 GANAB GDI2 HLA-A HNRNPF IQGAP1 KHSRP LGALS3 LMNA MATR3 MCM3 NPEPPS PCBP1 PDIA3 PPIB PRDX6 RPL11 RPS14 RPS21 RPS7 SEPTIN2 SFPQ SOD1 TMEM33 UBE2N VIM XRCC6
Column: JNC-169-0-s001.pdf-7-HNRNPH

Genes (41): ACTR2 AHSG ANXA1 APOD APOM BTD C4B CCT3 CCT4 CCT6A CNDP1 CPB2 CSTA CYB5R3 DSG1 FBLN1 FN1 GPX3 HABP2 IL1RAP ILF3 ITGB3 MASP1 MAST2 MMP9 NANS NPM1 OCA2 PIP PLG PNP PON1 PPBP PROZ RPN1 S100A9 TAGLN2 TF TFRC THBS1 TKT
Column: JNC-169-0-s001.pdf-8-HNRNPD

Paper: PMC12560209
